Paper: PMC8943121
Gene lists read by software from the paper's tables and supplementary files (Rummagene). Names were converted to human gene symbols, whatever the organism studied; row order is not kept.

Column: 41598_2022_9032_MOESM2_ESM.xlsx-Table_S1-Supplementary_Table_S1_RNA-seq_results_of_S_nigrum
Caption: mature leaves, reproductive shoot apices, and mature black fruits (Fig. 1a and Supplementary Table **S1**)  Supplementary Information 2
Genes (5): CYRIB, FOXG1, STAG1, STAG2, STAG3

Column: 41598_2022_9032_MOESM2_ESM.xlsx-Table_S5-Unnamed_10; 41598_2022_9032_MOESM2_ESM.xlsx-Table_S6-Unnamed_10
Caption: mature leaves, reproductive shoot apices, and mature black fruits (Fig. 1a and Supplementary Table **S1**)  Supplementary Information 2
Genes (7): C2, C3, C4A, C5, C6, C7, C9

Column: 41598_2022_9032_MOESM2_ESM.xlsx-Table_S11-Unnamed_10
Caption: mature leaves, reproductive shoot apices, and mature black fruits (Fig. 1a and Supplementary Table **S1**)  Supplementary Information 2
Genes (5): C2, C4A, C6, C7, C9
